Paper: PMC11413007
Source: Rummagene, which extracts columns of genes from supplementary tables. Genes are given as human symbols even where the study used another organism, and not in the table's order.

Column: 41467_2024_52203_MOESM8_ESM.xlsx-Supplementary_Data5-gene
Genes (1891): AAAS, ABCF2, ABHD17A, ABHD17B, ABRACL, ACAA2, ACAD9, ACADL, ACKR3, ACOT13, ACP1, ACTB, ACTC1, ACTG1, ACTR3, ACTR6, ACVR2A, ACVR2B, ADAM10, ADAMTS19, ADAMTS6, ADAMTSL1, ADARB2, ADCY2, ADD3, ADGRA1, ADGRB3, ADGRG6, ADGRL2, ADGRL3, ADH4, ADK, ADNP, ADRM1, ADSL, AFAP1, AFF2, AFF3, AFG2A, AGAP1, AHCY, AHSA1, AIMP1, AIMP2, AK1, AK2, AKAP12, AKAP9, AKIRIN2, AKR1A1, AKR1B1, AKR1D1, AKT3, ALAS1, ALDH3A2, ALDH4A1, ALDH9A1, ALDOC, ALYREF, ANAPC16, ANGPTL1, ANKHD1, ANKRD10, ANKRD11, ANKRD17, ANKRD44, ANO5, ANOS1, ANXA11, ANXA2, ANXA5, AOPEP, AP1S3, AP2A2, AP2M1, AP2S1, AP3S1, APLP2, APOO, APP, APRT, ARB2A, ARF1, ARF4, ARF6, ARFIP1, ARHGAP21, ARHGAP24, ARHGAP5, ARHGDIA, ARHGDIB, ARID1B, ARID2, ARID4A, ARIH1, ARL1, ARL15, ARL3, ARL6IP1, ARPC1A, ARPC2, ARPC3, ARPC4, ARPC5, ARPP19, ARVCF, ASAP1, ASNS, ASPM, ASXL3, ATF4, ATF7IP, ATG101, ATG5, ATIC, ATOX1, ATP23, ATP2A2, ATP2B1, ATP5F1B, ATP5F1C, ATP5F1D, ATP5MC1, ATP5MC3, ATP5MF, ATP5MJ, ATP5MK, ATP5PB, ATP5PD, ATP5PF, ATP6V0C, ATP6V0E1, ATP6V1D, ATP6V1E1, ATP6V1G1, ATRNL1, ATRX, ATXN2, AUH, AURKA, AURKAIP1, AUTS2, BABAM2, BAG3, BASP1, BAZ1B, BAZ2B, BBS9, BCAP31, BCAS2, BCAS3, BCCIP, BCL11A, BCL11B, BCL2, BCLAF1, BICD2, BID, BIRC5, BIRC6, BLCAP, BLMH, BLOC1S2, BLOC1S5, BMPR1A, BMPR1B, BMS1, BNC2, BNIP3, BOC, BRCA1, BRD1, BRD10, BRIX1, BSG, BTF3, BTF3L4, BUB1B, BUB3, BUD23, BUD31, BZW1, BZW2, C1D, C1QBP, C9orf78, CACNA1C, CACNA1G, CACNA2D1, CACNA2D3, CACYBP, CADM1, CALD1, CALM1, CALM2, CALML3, CALML4, CAMK2D, CAPRIN1, CAPZA1, CAPZA2, CAPZB, CARMIL1, CASK, CASP3, CBLB, CBR3, CBX3, CCDC167, CCDC171, CCDC25, CCDC59, CCDC80, CCDC88A, CCDC91, CCNB1, CCNB3, CCND1, CCND2, CCNDBP1, CCNH, CCNI, CCSER1, CCT2, CCT4, CCT5, CCT6A, CCT7, CCT8, CD164, CD24, CD63, CD99, CDC20, CDC34, CDC42BPA, CDC42EP4, CDC42SE2, CDCA3, CDCA4, CDCA7L, CDH11, CDH2, CDK1, CDK14, CDK2AP1, CDK5RAP3, CDK6, CDKAL1, CDKN1B, CDV3, CEBPZOS, CELF1, CELF2, CENPE, CENPF, CENPK, CENPQ, CENPS, CENPW, CENPX, CEP170, CEP70, CEP85L, CETN1, CETN2, CETN3, CFL2, CHAF1A, CHCHD1, CHCHD4, CHD2, CHD7, CHGB, CHMP2B, CHMP5, CHMP6, CHRAC1, CHSY3, CHTF8, CHURC1, CIAO2A, CIAO2B, CIAPIN1, CIBAR1, CIRSR, CISD1, CISD2, CKAP2, CKAP5, CKB, CKS1B, CKS2, CLASP2, CLDN1, CLMP, CLNS1A, CLSTN1, CLTA, CMSS1, CNBP, CNDP2, CNIH1, CNKSR2, CNN3, CNOT2, CNOT8, CNOT9, CNTLN, COA5, COA6, COL14A1, COL1A1, COL1A2, COL5A1, COL5A2, COLEC12, COMMD10, COMMD2, COMMD4, COMMD5, COMMD7, COPA, COPE, COPS4, COPS8, COPS9, COPZ1, COQ7, CORO1C, COTL1, COX17, COX20, COX4I1, COX5A, COX6A1, COX6C, COX7A2, COX7A2L, COX7B, COX7C, COXFA4, CPA6, CPED1, CRABP2, CRCP, CREB5, CREBBP, CRIP1, CRIPT, CROT, CSNK1D, CSNK2A1, CSRP2, CST3, CSTB, CSTF2, CTBP1, CTBP2, CTCF, CTH, CTNNA2, CTNNB1, CTPS1, CUEDC2, CUX1, CWC15, CXADR, CXCL14, CXXC4, CYB5A, CYB5B, CYCS, CYP1B1, CYTL1, DAAM1, DAAM2, DACH1, DAD1, DAP, DAP3, DARS1, DAZAP1, DBI, DCLK1, DCN, DCTD, DCTN2, DCTN3, DCTN5, DCTN6, DDRGK1, DDTL, DDX18, DDX24, DDX27, DDX3X, DDX51, DDX52, DECR1, DENND1A, DENR, DGCR6, DGKB, DGUOK, DHFR, DHRS3, DHX37, DICER1, DIDO1, DIP2C, DISC1, DISP1, DKC1, DLC1, DLGAP5, DMAC2L, DMD, DNAJA1, DNAJA2, DNAJA4, DNAJC1, DNAJC15, DNAJC17, DNAJC2, DNAJC7, DNAJC8, DNM1, DNMT3A, DOCK1, DOHH, DOK6, DPAGT1, DPCD, DPH6, DPM1, DPY30, DPYSL2, DPYSL3, DRG1, DSN1, DST, DSTN, DTD1, DTYMK, DUSP23, DUT, DYNC1H1, DYNLL2, DYNLRB1, DYNLT1, EAPP, EBAG9, EBF1, EBF3, EBNA1BP2, ECI1, ECRG4, EDF1, EEF1A1, EEF1B2, EEF1D, EEF2, EFNA5, EGFR, EHBP1, EHMT1, EIF1, EIF1AX, EIF1B, EIF2B1, EIF2S1, EIF2S2, EIF2S3, EIF3A, EIF3D, EIF3E, EIF3F, EIF3G, EIF3H, EIF3I, EIF3L, EIF3M, EIF4A2, EIF4A3, EIF4E, EIF4E2, EIF4EBP1, EIF4EBP2, EIF4G2, EIF4G3, EIF4H, EIF5, EIF5A2, EIF6, ELAVL1, ELOC, EMC2, EMC8, EMG1, EML4, EMP2, ENAH, ENO1, ENOPH1, ENOX1, ENY2, EP300, EPCAM, EPHA3, EPHA7, EPHB1, ERBIN, ERC1, ERC2, ERG, ERH, ESD, ESRP2, ESRRG, ETFA, EVI5, EXOC4, EXOSC2, EXOSC7, EXOSC8, EXT1, EYA1, EYA2, EYA4, EZH2, FABP3, FABP7, FAM133B, FAM168A, FAM32A, FAM89A, FANCL, FARP1, FARSB, FASTKD4, FAT3, FAT4, FAU, FBLN1, FBN2, FBN3, FBXL17, FBXL5, FBXL7, FCF1, FDPS, FEN1, FERMT1, FGD3, FGF10, FGFR1, FGFR4, FGFRL1, FHL2, FHOD3, FIGN, FKBP1A, FKBP3, FKBP4, FKBP9, FN1, FNBP1L, FOXP2, FREM1, FRZB, FSTL1, FTH1, FTSJ3, FUBP3, FUNDC1, FUS, FXR1, FYN, G2E3, G3BP1, GABARAPL1, GABARAPL2, GABBR2, GABPA, GABPB2, GALNT1, GALNT18, GALNT2, GAPDH, GARNL3, GAS2, GATD1, GCAT, GCLM, GCSH, GDI1, GEMIN2, GEMIN6, GET3, GFM1, GFUS, GHITM, GJA1, GLCCI1, GLI2, GLI3, GLIPR2, GLO1, GLRX2, GLRX3, GLRX5, GMDS, GMNN, GNAI2, GNAI3, GNAS, GNG2, GNG4, GNG5, GNL2, GNL3, GNPDA1, GOLGA4, GOLGA7, GOLGB1, GOLIM4, GOT1, GPATCH4, GPC1, GPC4, GPC5, GPHN, GPI, GPM6B, GPN3, GPX1, GPX4, GPX8, GRB2, GRIP1, GRPEL1, GSK3B, GSN, GSTM2, GSTM3, GSTO2, GTF2A2, GTF2B, GTF2H5, GTF2IRD1, GTF3C6, GTPBP4, GUK1, GULP1, GYS1, H2AZ1, H3-3B, H3-5, HACD3, HADH, HAT1, HAUS1, HDAC2, HDAC4, HDDC2, HDGF, HDGFL2, HDGFL3, HELLS, HERC2, HEXIM1, HIBCH, HIC2, HIKESHI, HINT2, HIPK2, HIPK3, HK2, HMCN1, HMGA2, HMGB1, HMGB2, HMGB3, HMGCR, HMGN1, HMGN4, HMOX2, HNRNPA3, HNRNPAB, HNRNPD, HNRNPDL, HNRNPH2, HNRNPH3, HNRNPR, HOXA11, HOXA13, HOXA3, HOXA5, HOXA9, HOXC6, HOXC9, HOXD11, HOXD12, HOXD13, HPF1, HS6ST1, HSBP1, HSD17B10, HSDL2, HSF1, HSP90AA1, HSP90AB1, HSP90B1, HSPA2, HSPA5, HSPA8, HSPA9, HSPB9, HSPD1, HSPE1, HYOU1, HYPK, IAH1, IARS1, ID1, ID2, ID3, IDH1, IDNK, IFRD1, IFT20, IFT22, IFT43, IFT52, IGF1R, IGF2BP3, ILF2, ILKAP, IMP4, INCENP, INIP, INPP4B, IPO7, IRF2BPL, ISCA1, ITGA8, ITGB1, ITM2A, ITPA, JAM3, JARID2, JMJD1C, JPT1, JUN, KALRN, KARS1, KAT6B, KCNQ1, KCNQ5, KCNT2, KDELR2, KDM4B, KDM5B, KGD4, KHDRBS3, KIAA0825, KIAA1217, KIAA1549, KIDINS220, KIF15, KIF1B, KIF20A, KIF26A, KIF26B, KIF2A, KIF4B, KIFAP3, KLF12, KLHL2, KLHL24, KMT2C, KMT2E, KNSTRN, KPNA2, KRR1, KRT24, KRT7, KTN1, LAMA4, LAMB1, LAMB4, LAMTOR1, LAMTOR2, LAMTOR3, LAMTOR5, LARGE1, LARP1, LAS1L, LASP1, LBR, LDB2, LDHA, LDHB, LDLRAD4, LGR5, LHFPL2, LHFPL6, LIMA1, LIMD2, LLPH, LMNA, LMNB1, LMO4, LMX1B, LNPK, LPAR1, LPCAT2, LRBA, LRIG3, LRP1B, LRPPRC, LRRC17, LRRC59, LSM1, LSM12, LSM3, LSM4, LSM5, LSM6, LSM8, LTBP1, LYAR, LYPLA1, LYRM2, LYRM4, LZIC, MAB21L1, MACF1, MACO1, MACROH2A2, MAD2L1, MAGI1, MAGI2, MAGOH, MAK16, MAP1A, MAP1LC3B, MAP2, MAP2K2, MAP2K4, MAP4K4, MAPK4, MAPRE1, MARCKSL1, MARK3, MAST4, MATR3, MBNL3, MCM5, MCRS1, MCTS1, MDH1, MDH2, MDK, MEAF6, MECOM, MED1, MED10, MED13L, MED20, MED30, MED4, MED6, MEF2C, MEGF10, MEIS2, MEOX2, MEX3A, MEX3B, MFAP2, MGST1, MGST3, MICOS10, MICOS13, MICU2, MID1, MIEN1, MIF, MIF4GD, MIX23, MKKS, MLF2, MLLT10, MLX, MMP16, MMP2, MMP24, MND1, MOB3A, MOB4, MORF4L2, MOSPD1, MPDZ, MPHOSPH10, MPHOSPH6, MPPED1, MRPL1, MRPL12, MRPL13, MRPL14, MRPL15, MRPL17, MRPL18, MRPL19, MRPL20, MRPL21, MRPL22, MRPL23, MRPL24, MRPL27, MRPL28, MRPL32, MRPL33, MRPL34, MRPL35, MRPL39, MRPL41, MRPL42, MRPL45, MRPL48, MRPL51, MRPL53, MRPL57, MRPS10, MRPS12, MRPS14, MRPS16, MRPS17, MRPS18C, MRPS24, MRPS25, MRPS26, MRPS27, MRPS31, MRPS33, MRPS34, MRPS35, MRPS6, MRPS7, MRTO4, MSX1, MSX2, MT-ATP6, MT-CO1, MT-CO2, MT-CO3, MT-CYB, MT-ND1, MT-ND2, MT-ND3, MT-ND4, MT-ND5, MT-ND6, MT3, MT4, MTA3, MTAP, MTCH2, MTF2, MTFP1, MTPN, MTX2, MYCBP2, MYDGF, MYH10, MYL12A, MYL12B, MYL4, MYL6, MYL9, MYOD1, MYOG, MZT1, NAA10, NAA20, NAA40, NAALADL2, NACA, NAF1, NAIF1, NAP1L4, NAPA, NAPEPLD, NARS1, NASP, NAV2, NAV3, NBEA, NBL1, NCALD, NCAM1, NCAPH, NCBP2, NCOR2, NDC80, NDFIP1, NDUFA1, NDUFA10, NDUFA12, NDUFA5, NDUFA6, NDUFA8, NDUFAB1, NDUFB1, NDUFB10, NDUFB3, NDUFB4, NDUFB5, NDUFB9, NDUFC2, NDUFS2, NDUFS3, NDUFS4, NDUFS6, NDUFS8, NDUFV1, NDUFV2, NECAP1, NEDD8, NEK9, NELFB, NET1, NFIA, NFIB, NFU1, NFYB, NFYC, NHP2, NHS, NHSL1, NIF3L1, NIFK, NIP7, NKAIN2, NKAIN3, NKD1, NLGN1, NME2, NMRK2, NOAZFP, NOL7, NOL8, NOL9, NONO, NOP16, NOP2, NOP53, NOP56, NOP58, NOTCH1, NOVA1, NPAS3, NPM1, NPM3, NPRL2, NR2F2, NR3C2, NREP, NRG1, NSA2, NSFL1C, NSMCE1, NSMCE3, NT5DC2, NTMT1, NTNG1, NTPCR, NUCKS1, NUCLEOLIN, NUDC, NUDT14, NUDT16L1, NUDT2, NUDT21, NUF2, NUP37, NUP43, NUSAP1, NUTF2, OAT, OAZ1, OAZ2, OCIAD1, OLFML3, OPRM1, OSR2, OST4, OSTC, OTUB1, OTUD6A, P4HA3, P4HB, PABPC1, PAFAH1B1, PAICS, PAK1IP1, PALD1, PALM2AKAP2, PARD3, PARD3B, PARK7, PARP1, PAX7, PBK, PBRM1, PBX3, PCBD1, PCBP2, PCCA, PCDH10, PCID2, PCNA, PCNP, PCNT, PCP4, PCSK5, PDAP1, PDCD10, PDCD5, PDCD6, PDCL, PDCL3, PDE10A, PDE3A, PDE3B, PDE6D, PDGFA, PDGFC, PDGFD, PDIA4, PDLIM1, PDS5B, PDZD11, PDZRN3, PEBP1, PENK, PFDN1, PFDN2, PFDN4, PFDN5, PFDN6, PFKP, PFN2, PGD, PGK2, PGLS, PHAX, PHB1, PHF10, PHF14, PHF20L1, PHF21A, PHF5A, PHIP, PHKG1, PHLDA2, PHPT1, PIAS1, PIEZO2, PIN1, PITPNB, PITX2, PKLR, PKP4, PLCB1, PLCG1, PLEK2, PLEKHA5, PLIN4, PLK1, PLOD2, PLPP3, PLS3, PLXDC2, PLXNA4, PLXNB2, PNISR, PNN, PNRC1, PNRC2, POLA1, POLD3, POLE3, POLR1D, POLR1E, POLR2C, POLR2D, POLR2E, POLR2F, POLR2H, POLR2I, POLR2K, POLR2L, POLR3K, POMP, POP5, PPA1, PPDPF, PPFIBP2, PPIA, PPIB, PPID, PPIE, PPIG, PPIH, PPIL1, PPP1CA, PPP1R12A, PPP1R7, PPP1R9B, PPP2CA, PPP2R5A, PPP2R5C, PPP3CA, PPP4R2, PRDM16, PRDX1, PRDX3, PRDX4, PRDX6, PRELID1, PREX1, PRKCE, PRKD1, PRPF19, PRPF38A, PRPF40A, PRPF8, PRR5, PRRC2C, PRRX1, PSIP1, PSMA1, PSMA2, PSMA3, PSMA4, PSMA5, PSMA6, PSMA7, PSMB1, PSMB2, PSMB3, PSMB4, PSMB7, PSMC1, PSMC2, PSMC3, PSMC3IP, PSMC5, PSMC6, PSMD12, PSMD14, PSMD2, PSMD4, PSMD7, PSMD9, PSME3, PSME3IP1, PSMG1, PSMG4, PSPC1, PTER, PTGR1, PTK2, PTN, PTP4A1, PTP4A2, PTPRD, PTPRF, PTPRG, PTPRK, PTPRS, PTS, PTTG2, PUM1, PUM2, PYM1, QDPR, QKI, RAB10, RAB11A, RAB11B, RAB18, RAB1B, RAB2A, RAB34, RAB5A, RAB5C, RAB6A, RAB7A, RABL6, RACK1, RAD18, RAD21, RAD23A, RAD23B, RAD51B, RALGAPA1, RALGPS2, RAMAC, RAN, RANBP1, RANGAP1, RAP1GDS1, RAPSN, RARB, RARS1, RASA3, RASL11B, RBBP4, RBBP6, RBBP7, RBFOX1, RBFOX2, RBM10, RBM17, RBM18, RBM22, RBM24, RBM26, RBM3, RBM38, RBM39, RBMS1, RBMS3, RBP5, RBX1, RCN2, RDX, RER1, REV3L, REXO2, RFC2, RFC4, RFC5, RFX3, RFXANK, RHOBTB2, RIDA, RIOK2, RIOX2, RNASEH2A, RNASEH2B, RNASEK, RNF114, RNF122, RNF126, RNF7, RNFT1, ROBO1, ROBO2, ROCK1, ROCK2, ROMO1, ROR2, RORA, RPA2, RPA3, RPF1, RPF2, RPL10A, RPL11, RPL12, RPL13, RPL14, RPL15, RPL17, RPL18A, RPL19, RPL21, RPL22, RPL22L1, RPL23, RPL23A, RPL24, RPL26L1, RPL27, RPL27A, RPL3, RPL30, RPL31, RPL32, RPL34, RPL35, RPL35A, RPL36, RPL37, RPL37A, RPL39L, RPL4, RPL5, RPL6, RPL7, RPL7A, RPL7L1, RPL8, RPL9, RPLP0, RPLP1, RPLP2, RPN1, RPN2, RPS10, RPS11, RPS12, RPS13, RPS14, RPS15, RPS15A, RPS16, RPS17, RPS19, RPS19BP1, RPS2, RPS20, RPS21, RPS23, RPS24, RPS26, RPS27A, RPS27L, RPS29, RPS3, RPS3A, RPS4Y1, RPS6, RPS7, RPS8, RPSA2, RRBP1, RRM2, RRP12, RRP15, RRP1B, RSL1D1, RSL24D1, RSRC1, RTF1, RTF2, RTN4, RUNX1T1, RUVBL1, RUVBL2, RWDD1, RWDD4, S100A10, S100A11, S100A6, SAE1, SALL1, SAP18, SARNP, SBF2, SCAF11, SCD5, SCML2, SCP2, SCRN2, SDCBP, SDHAF2, SDHAF4, SDHB, SDHC, SDK1, SDK2, SEC13, SEC31A, SEC61A1, SEC61B, SEC62, SEC63, SEH1L, SEMA3A, SEMA3D, SEMA5A, SEMA5B, SEMA6A, SEPTIN11, SEPTIN9, SERBP1, SERINC1, SERPINH1, SET, SETBP1, SETD5, SF3A1, SF3A2, SF3A3, SF3B1, SF3B3, SF3B4, SF3B5, SF3B6, SFPQ, SFXN1, SGF29, SH3BGRL3, SH3GLB1, SH3KBP1, SHISA2, SHOX, SIM2, SINHCAF, SIPA1L2, SIRT2, SIRT6, SIX1, SKA2, SKIC8, SKP1, SLC12A4, SLC25A14, SLC25A17, SLC25A3, SLC25A39, SLC25A4, SLC25A5, SLC25A6, SLF1, SLIRP, SLIT1, SLIT2, SLIT3, SLK, SMAGP, SMAP2, SMARCA2, SMARCA4, SMARCA5, SMARCAD1, SMARCB1, SMARCC1, SMC2, SMC3, SMC4, SMIM19, SMIM20, SMIM7, SMIM8, SMNDC1, SMOC1, SMS, SNAPIN, SNCAIP, SNF8, SNRPB2, SNRPC, SNRPD1, SNRPD2, SNRPD3, SNRPE, SNRPF, SNRPN, SNU13, SNW1, SNX1, SNX2, SNX3, SNX32, SOBP, SOD1, SOD2, SORCS2, SOSTDC1, SOX11, SOX5, SOX6, SP3, SPARC, SPATS2L, SPC25, SPCS3, SPEN, SPG21, SPINK5, SPOCK3, SPTAN1, SPTBN1, SREK1IP1, SRF, SRGAP1, SRI, SRP14, SRP19, SRP9, SRPK1, SRSF1, SRSF2, SRSF3, SRSF7, SS18, SS18L2, SSB, SSBP1, SSBP2, SSBP3, SSR2, ST3GAL1, STAU1, STAU2, STEEP1, STK3, STMN1, STMP1, STOML2, STOX2, STRADA, STRN3, STX7, SUCLG1, SUMO1, SUMO2, SUMO3, SURF4, SURF6, SVBP, SVIL, SYNE1, SYNE2, SYNPO2, SYT1, SYT11, TACC3, TADA1, TAF12, TAF13, TAF15, TAF3, TAF6, TAF9, TALDO1, TARDBP, TARS1, TAX1BP1, TAX1BP3, TBC1D5, TBCA, TBL1X, TBL1XR1, TBL2, TBX15, TBX5, TCEA1, TCERG1, TCF12, TCF15, TCF3, TCF7L2, TCP1, TDG, TDRD3, TENM2, TENM3, TENM4, TET2, TFAP2A, TFAP2B, TFDP2, TFG, TGFB1, TGFB2, TGIF1, THAP7, THBS4, THOC1, THOC2, THSD4, THYN1, TIA1, TIMM10, TIMM17B, TIMM44, TIMM8A, TIMM9, TIMP3, TIPE1, TIPIN, TK1, TKT, TLE1, TLE4, TLE5, TM9SF3, TMA16, TMBIM6, TMED10, TMED2, TMED7, TMEM131, TMEM132C, TMEM138, TMEM14A, TMEM167A, TMEM223, TMEM50A, TMOD3, TMSB15B, TMSB4X, TMTC1, TMTC2, TNFRSF19, TNNC2, TNNI1, TNNI2, TNS3, TOMM20, TOMM22, TOMM40L, TOMM5, TOMM7, TOP1, TOP2A, TOP2B, TOX, TOX3, TP63, TPD52, TPI1, TPK1, TPM1, TPM2, TPM3, TPRKB, TPT1, TPX2, TRA2A, TRAPPC2, TRAPPC2L, TRIAP1, TRIB2, TRIM8, TRIO, TRIP12, TRNT1, TRPS1, TSG101, TSHZ1, TSHZ2, TSHZ3, TSN, TSNARE1, TSPAN13, TSPAN4, TSPAN9, TSPO, TSR3, TSSC4, TST, TTC1, TTF1, TTL, TTYH3, TUBA1A, TUBA1B, TUBA1C, TUBA3E, TUBAL3, TUBB2B, TUBB3, TUBB4B, TUBB6, TULP3, TWIST1, TWIST2, TWSG1, TXN, TXN2, TXNDC17, TXNDC5, TXNDC9, U2AF1, UBA52, UBB, UBE2A, UBE2B, UBE2C, UBE2D3, UBE2E2, UBE2F, UBE2H, UBE2I, UBE2J2, UBE2K, UBE2L3, UBE2N, UBE2S, UBE2T, UBE2V1, UBE2V2, UBL5, UBL7, UBP1, UBR7, UBTF, UCHL1, UCHL3, UCHL5, UFD1, UFM1, UGP2, UHRF1, UNC5C, UNG, UPF2, UPF3B, UQCC5, UQCR10, UQCR11, UQCRB, UQCRC1, UQCRC2, UQCRFS1, UQCRHL, UQCRQ, URM1, USF1, USO1, USP10, USP22, USP34, USP7, UTP11, UTRN, VAPA, VCAN, VCP, VEGFD, VGLL1, VGLL4, VIM, VMA12, VPS26C, VPS29, VTI1A, WAS, WDFY3, WDR12, WDR3, WLS, WNT5A, WNT6, WWOX, XPA, XPNPEP1, XPO1, XPO5, XPO7, YBX1, YTHDC1, YTHDF2, YWHAB, YWHAE, YWHAQ, YWHAZ, ZC3H13, ZC3H15, ZC3H18, ZC3H8, ZCCHC24, ZEB1, ZEB2, ZFAND5, ZFAND6, ZFHX3, ZFHX4, ZIC2, ZMAT2, ZMIZ1, ZMYND11, ZNF407, ZNF423, ZNF462, ZNF516, ZNF521, ZNF593, ZNF618, ZNF639, ZNF644, ZNF706, ZYX
